Paper: PMC9561855 (part 3 of 3)
Source: Rummagene, which extracts columns of genes from supplementary tables. Genes are given as human symbols even where the study used another organism, and not in the table's order.

Column: mbc-33-ar62-s007.xlsx-Run10-Gene_Symbol; mbc-33-ar62-s007.xlsx-All_Genes-Run_10
Caption: Click here for additional data file
Genes (2450): PPOX MAP4K4 MYL6 DCAF5 LDHA ZNF326 F13A1 EBNA1BP2 PSMC4 LPL NCAPD3 ADNP SAMHD1 SF3A1 XRCC3 S100A8 NISCH THUMPD3 MRPL17 ERF EID2 AASS EXOSC9 MYH9 TRABD RAP2A ALDH1L1 B4GALT5 TP53RK NDUFB11 SYNCRIP MMAB MAGED2 WDTC1 EIF2S1 DDX19B PAIP2B C1QBP DLST STAU1 STIM1 FAHD2A PGM1 EIF4A3 PPP1CC ITIH3 PSMA3 TOE1 SLC16A1 SKP1 EXOC7 SNRPB HNRNPA2B1 CETN2 UBA2 RECQL BCS1L ORC5 SLC35B2 WDR18 SLC48A1 THBS1 SMIM8 HADHA NDUFA6 PSMD13 ADSS2 JAGN1 TEKT1 TBP NIPBL HNRNPR GANAB LUC7L3 HEMK1 EMILIN3 CDC5L DNPEP SPRYD3 UBR2 NUDC JPH1 SKIC2 THOC3 PDHB HSPA5 MAT2A VPS4A SGPL1 PUF60 CEBPZ SLITRK5 NID2 RFC2 CDKAL1 EIF2D ATE1 NKAP MRPL23 SNRPB2 CPNE8 THOC7 ALDH1A2 GUF1 IGF2R CNOT1 TIMM8B CNP PTDSS2 HSPA4L RPL36AL NUP43 GDI2 AIFM1 ERI3 RTN4 TBC1D10B GPX3 EHD1 CRISP3 CYB5R1 MTHFD2 DNAJB11 KIF11 RAD17 DYNC1I2 TRAP1 CYB5R3 MRPL54 C3orf38 G6PD TAB2 KLC2 SUDS3 MTREX PSMB5 NF1 CIAO1 CPT1A GTF2I RABGGTA SSR4 CKB HSD17B11 AP2A1 ARFGAP3 ALDH2 SDHA CNOT3 RAD51D NPLOC4 RDH14 HPRT1 MARK1 PLEKHA5 HSPA9 RPL36A RPL21 GTPBP4 LCAT WDR12 CDK9 NDUFV2 LUC7L2 PRPF38B PPIL3 PXMP2 BYSL MPHOSPH6 RPS21 ATP5MK THOC6 ATIC RPL5 RPS2 ARGLU1 DUT VPS4B MYL9 ATXN2L RPL23 PSMD3 NME1 CDC45 RAVER1 NOB1 DARS1 LRCH4 CDC42 CCT5 PHLDB3 NDUFA5 AASDHPPT TAF10 DDX41 APOA1 ILF2 PLCG1 AHR CGGBP1 GIT1 PSMD14 EXOSC10 ASNS LEMD2 CMTM4 PPP3CC CNDP2 TMEM11 TUBA1A SEC11A ATP5PF DNAJC16 CAPZA1 ALDH3A2 MRPL12 ATP12A DSTN MTDH CSNK1A1L CDC25C GAR1 GFPT1 KCMF1 GALNT2 MRPL52 VDAC2 NPM1 RPS6 KRT17 ALB SYNJ2BP TECR KSR1 CKAP4 TAF5L BZW1 LPGAT1 SERPINB12 NCKIPSD XPNPEP3 EIF4A1 OTUB1 DHX34 ESRRA PRPF8 SEC13 EXOC8 SAV1 NDUFA13 INTS6 YBEY RPL13 HNRNPM PTCD3 PTRHD1 AMPD1 SMARCB1 MED11 GBF1 C19orf53 CHCHD1 LUC7L MCM2 NOP16 NCBP1 COX6C NUF2 AHCYL1 PSMD11 LARP4 MYCBP2 CBR4 MELK EIF5A NCAPD2 NUP160 C3 MAP3K7 YME1L1 RPS15 ERP44 TSFM DHRS1 ZNF598 LPCAT1 HACL2 CDKN2C EHD4 SPTAN1 WDR75 PCK2 SCAMP3 TUBB4B CCT4 S100A9 ACTR1A RBM34 TFG RAB1B VPS35 METTL13 ZNF318 AKAP13 ACP1 NDUFV1 HCFC1 NCAPG2 GGCX THEM6 GEMIN5 EFEMP1 LRRC59 UBL5 JUP COPG2 RANGAP1 H1-2 PDCD10 FABP5 RSU1 TIMMDC1 BNIP3 VTI1B PHF10 OGA ARID1A QKI SRP68 MAP2K7 MIA3 TUBGCP3 CPVL KPRP POLR1D VAC14 LMAN1 UGDH DDX18 VPS25 RPN1 GEMIN4 TRIM33 POLDIP3 FBL TTLL12 CTH PSMC2 EBP PRPF19 SLC27A4 COL10A1 PSME1 STX17 ERAL1 BAG2 PGD RER1 CDKN2AIP APOL2 MCCC2 SNRNP40 XPR1 HRNR KTI12 TFAP2E HNRNPAB LONP2 HAUS6 RPS5 EIF2B4 MLEC ARCN1 CPSF7 PPP1R12A STOM PGAM5 CHTOP YWHAQ SKIC8 LIN7B IFT27 WDR77 ACTG2 ATP6V0D1 SLC3A2 PFKM DCTN1 BCR ABCD3 CHUK BCKDHA CDC37 SCD5 PHF6 SRSF6 IGFALS POLR1B HECA CNBP FDFT1 DLAT FERMT3 SLC25A11 EIF3L TMEM109 WDR26 MRFAP1 RPS20 IDE ABCB10 PDIA3 RHBDD2 COX11 PANK4 SUB1 CCNT2 CCT3 BAG3 CYC1 HNRNPH1 MCM7 TOMM22 CHP1 COMMD3 CLASP2 KDM1A AHCY CCT6A ATAD3A PIK3C2A ARL6IP4 MPRIP BCL7A CCT2 SRSF9 EIF2S3 NDUFS1 CFL1 SPC24 HSP90AA1 WDR48 NUDT21 TBL1X IDH1 CRBN PSMA2 ZC3HAV1L RNASEL GCAT PNN C6orf47 EXOC5 SMC2 ARL6IP1 TXNL1 DDX10 RFC1 YWHAB SACK1H RCBTB1 RP9 PRRC2C RPS23 KRT1 CLPTM1 PPIL1 RPL12 SENP1 TAF6L GLI3 DPF2 CCDC172 SNRPG TAF15 DIPK2A SERPINC1 NDUFB1 ATP5F1C EPPK1 NRBP1 KCTD3 ARAF NDUFAB1 MRPS16 AIMP2 FER PTPN12 HSPA2 CCDC8 NOC2L ETFB PSPC1 LANCL1 PITHD1 GSK3B MEMO1 ZNHIT2 MYO1B SEMG2 AHSG XRN1 NSL1 F5 GPX4 PRKCI DHCR24 RPL3 MRPS7 EI24 SDF2L1 IFRD1 TRADD CCDC88A ACO1 NCOA3 BET1 NDUFA2 FLG2 EXOC1 MRPL46 CARS1 BIN3 PCMTD2 CSTA RBPMS2 ACACA CNOT2 TSC22D1 NOP58 PNPLA6 ECD DYNC1LI1 GATAD2A NME6 TMX2 COX5A DAZAP1 PGS1 LAP3 SFXN1 TARS2 RPS16 IPO8 KLHDC10 DDX54 SF3A3 ATAD1 EXOSC1 SCYL1 FHL3 UQCC4 SLC25A1 GPX8 TCP11L1 DHRS2 PYCR1 EMC6 PYGB C17orf75 FLCN UBE2L3 INTS1 ABHD12 MRPL47 TMEM41A PFDN4 DNAJB12 PFKL HAUS8 UCKL1 MGST2 IDH3B RADX TRIP13 ELOVL6 TOMM20 DSG1 SSRP1 MRPL37 AMBRA1 CPEB1 DDX5 CTBP1 DHCR7 PPIA CDC7 FLOT1 EARS2 YWHAG IFT56 TUBG1 RBM28 TRA2A MZT2B XAB2 POLE3 LYAR CYLD FBLN1 RAB18 RPL35 ATP5MF CLTA CLU CHID1 DTWD2 MOCS1 ABCB7 TBK1 PXDN AFG3L2 TJP2 SEC24C CCT7 AP3S1 NEMF HOXA5 DHRS13 SHPRH TBC1D9B EIF3E ILF3 ARL10 ITPK1 NADSYN1 TSEN34 CAPZB CTPS2 SYNGR1 AGK RNF7 GEMIN8 GRPEL1 ACIN1 EXOSC2 NDE1 DNAJC10 ALDH7A1 EIF3D TXNDC5 FBXO21 MED4 LIMA1 CDK1 PPIH SLX9 PM20D2 ACOT9 SLC25A15 SCO2 KRT9 VDAC1 KRT6B SERBP1 SNRNP70 GK5 OLA1 FXR1 DSP DDX20 AARS1 INTS5 ADAR MORC2 PLCG2 VCP NONO COPS7A RAN MRPL15 THYN1 GOT2 TPR DDX6 LIMS1 HSPB1 AKT1S1 SRP72 C9orf40 BRCC3 CRTAP PTCD1 ITIH2 ATG9A MMS19 RFC3 MTHFD1L BPGM IGBP1 LAS1L NDUFB4 GSDMA KARS1 NOP10 ZNRD2 CSK RPS3A TRMT2A KLHL22 SAE1 FOXRED2 OXA1L CEP170 LDHB DCAF10 SIL1 RAP1B SLC1A3 ATL3 TIPRL RAE1 PITPNB TRIM21 TCOF1 DNAH3 FBXL19 DPYSL5 AGPAT1 CKAP5 ATP6V1H NME3 ANAPC16 ERH DIS3 LRPPRC MAGED1 LGALSL SLC25A18 ACSL3 SESTD1 HDDC2 NSUN5 MRI1 PHGDH ECM1 RHOT1 RLIM RPRD1A SNW1 TARBP2 CDC123 C1orf35 CAMK2D PPM1G KRT8 DDX39B POR CHAF1B DNAJC13 RAB7A SOWAHD FOXP4 EMILIN2 ZC3HAV1 ZNHIT6 NEFM TUBB PRMT6 HSD17B10 NEFL NOP2 HSD17B4 OGFR TP53BP2 SRSF1 RAB11A RPL17 HDAC1 PDHX BTAF1 UBE2K NAP1L4 MTOR ANKLE2 NMD3 XPO5 PPFIA1 IDH3G USP9X MT-ATP8 AKAP8 SRSF2 EXOSC6 TNRC6B FAR2 RBM22 DMAP1 STEEP1 PGRMC2 PAM16 MED8 TSLIG3B RCN1 POLR1G RPS6KA2 CDK8 CUL5 FANCI PSME3IP1 AGPS AKAP8L ZNF207 TMX1 SEC24D CEP89 CDO1 EDC3 TP53 PNMA2 RPL31 COX7A2 DNAJA2 NLE1 PSMD8 AIMP1 ALDOA MRPL16 RAMAC NCSTN MSTO1 DDX27 SMARCE1 WDR13 GLUL ATP6V0A1 POLR1E EPRS1 ADRM1 GTF2B TMEM147 FBXO22 UQCRH VPS33A DDOST HSP90AB1 CDK11A HCCS MCM4 RPUSD3 SLC18B1 TBCB MRPL14 CNNM4 PRPSAP2 TSR2 RHOC SEC23B RPS4X ALDH1A1 ABHD11 CHEK2 FLNB COPB2 SREK1 NSF TRIM3 DUSP3 HARS2 MRPS11 PRIM1 SUN2 RPS12 ATXN10 TSNAX NUCLEOLIN FGD2 LRP1 FN3KRP FLG PRMT5 CAND1 STOML2 SEPHS2 PYGL SRGAP2C SMARCA4 PACSIN2 CUL4B GPD2 SCRIB ABHD10 FYTTD1 RPS9 ZNF589 TIMM50 ARF1 KIF2A HADHB PGM3 STAG2 HMGCS1 TRRAP BIRC6 FOXK1 GOLGA2 RPL15 NUDT16L1 CORO1A AKAP10 ARFGAP2 TUBB6 MRPS23 ALDH18A1 TMX3 RUVBL1 P4HA1 EIF3I PEX16 EXD2 HMGN2 WDR7 RNASEH2A SRPK2 LSM4 GPS1 TOR1AIP1 NUDT1 UCK2 UBA1 HNRNPF NUB1 DPM1 GLUD1 PARK7 FMR1 CSNK2A1 ATP1B3 IPO9 EEF1B2 HSPA8 RAB5B EXOSC8 SF3B4 MLLT11 RBFOX2 TTK HSPA14 SMARCD1 RPL19 PDCD2L GTPBP3 DDX46 TARBP1 TCF25 ELP4 HPS6 KRT2 CHST14 CDK5RAP1 RPL27 RPL7 RUSC1 HK1 UCHL5 CPEB4 VWA8 COLEC10 RUVBL2 TMEM126A PTOV1 ZDHHC17 VPS16 NEU1 DSC1 ANXA1 PRPS1 TBL3 SFPQ STXBP6 SF3B3 WFS1 SEC31A HSPG2 SDHB MRPL55 NUFIP2 ARL2 GART PSMD9 SMARCC2 HBD MAPRE2 ARL1 SEC16A MED15 IGF2BP1 HLA-C CHRDL1 THTPA EDC4 IL36B TF DNM2 AP2S1 OAT MAPK1 GCH1 DDA1 HAUS1 RPS25 PSMD7 UPF1 WDHD1 XIAP POLR2C SLC37A4 UBTF GNB1 ZW10 ISOC2 HNRNPUL1 DCUN1D5 SLC43A1 HOXB8 COMT NUP62 HYCC1 NDUFB7 PSMA4 ATP5PD PSMB4 ZNF638 NKRF GSPT1 ECHS1 ATXN2 THRAP3 APRT SLC25A20 MTX1 THADA TUBB2B DDX23 ATP6AP2 SEMG1 RPS19 GGH PNKD NPEPPS PITRM1 YWHAZ TNPO1 MCM6 PWP1 H2AX LARP4B PSMD6 ILK RPS13 CPSF2 DDX17 AMOT KRT71 BIRC2 CDC42EP1 NUBPL ENO2 DCTPP1 VIM TUBE1 PKLR PCBP1 HECW2 HSBP1 SREK1IP1 RBBP4 MRPL50 TMT1B ERGIC3 RPSA ARHGEF1 GMDS PSMA5 MPP2 SF3B2 TLE1 COXFA4 LRRC40 AAMP PDIA6 PPP1CA H1-10 AMMECR1L IHH GRN MTA1 PYCR2 ABCF1 RSAD1 MRPL53 PAF1 ACTB NCDN KRT10 SRPK1 AIP SSR1 TOR1AIP2 UBA5 ABCD1 UBAC2 PDCD6IP IQSEC3 PRPF4 STT3A TIMM13 HNRNPL ECPAS LSM6 NDUFB10 NUP155 ATP5F1D FTH1 STEAP3 PRRC1 PIP4K2A RPS6KA3 TOP1 PSMC5 ASAH1 ACTN1 VAT1 ACTR2 ARPC2 H1-0 DDX24 SNX1 TRMT2B PPIL2 SFXN4 SLC25A5 POLR2L ZRANB2 ATP2A2 SSBP1 DUSP9 YEATS4 RPL9 SNAP47 HTRA2 GMPPB RARS1 MRPS10 TGFBR1 DAD1 RNPS1 CHPF2 CAMK2G SART1 TRIO RBX1 RPLP2 NOL9 CS NTPCR TUBA4A PCCB TUBGCP2 PRPSAP1 TAF8 SPTBN1 SMARCD2 ZYG11B TRIM25 MIOS RPA3 PLEC EXT1 BCAP31 MYO6 AURKA SGTA PML TFB2M PRDX3 LMNB2 SRRM2 CDC73 RFC4 MTPAP MUC16 FAU TGS1 FASN GID8 CHEK1 PIGR IDH3A TTC27 HOMEZ SLIRP CTBP2 TMCO1 FAM91A1 DNAJA3 RAD50 APOM CAND2 TMCC3 ENGASE TUBB2A SEL1L XPNPEP1 RBMX XPOT CUL2 TMA16 WNK1 DIMT1 RPL7L1 ARPC4 AP3B1 EIF6 UQCC5 EXOSC3 DYNLL2 CTU1 ALG1 COQ5 L2HGDH DCP2 SFT2D2 MED22 TUBB3 APOE CNKSR2 PDK3 YIPF5 MOB4 RPL37 NT5C2 KRT16 CCDC6 RRM1 ACAD11 CEP164 DNAJC7 MOGS ICMT HUWE1 SDF2 TMED10 RPN2 MSH2 SNX5 FAM133B DAP3 CCDC124 RBM27 RPS11 FAR1 MEPCE UQCR10 PPM1F BSG DYNC1H1 CLTC CRNKL1 HSPE1 PABPC4 NDUFB5 SEC23A ZNF503 PRPF40A PPP3CA NIF3L1 SERPINH1 CYFIP1 MICOS13 PGAM4 RRP15 RARS2 TMEM115 IARS1 NEDD8 HNRNPH3 ACY1 CSDE1 PCNA NUP133 CHTF18 FOXRED1 ANP32A METAP2 GTF3C3 GARRE1 MAP2K3 TUFM TMEM41B PUM1 KDM3B WRNIP1 RPL18 RRAGA FKBP10 CHCHD3 RBM10 TNPO3 PCBP2 XPO1 RRP1B STK4 DPYSL2 OCIAD1 GTF3C4 S100PBP CD2BP2 SHC1 GADD45GIP1 MCAT RPL18A PBX2 FASTKD4 MDN1 GLO1 NUP54 KRT78 RCN2 IQSEC1 USO1 ARID3A UTRN RPL38 PALLD WDR33 EXT2 RTCA ASPH KPNA4 SMC4 OSBPL11 TIA1 DCD KCTD12 ILKAP LGALS3BP DDX49 WDR91 SEC24B DVL2 EXOSC7 INPP5K RPP30 L3HYPDH ATP2B1 PPIF FLNA RPL22L1 PSME3 SUPT3H EIF2B3 SLC25A3 DNAJC9 RPF2 AAAS SBF1 TMEM208 MBOAT7 DTYMK NT5DC2 SRSF7 KPNB1 BUB3 WIZ RTF1 GRB2 HSD17B7 AGPAT4 HUS1 IQGAP2 PCMT1 THOC2 PRMT3 NIPSNAP1 HNRNPA3 TCF7 FBXO9 IMP4 SF1 UGGT1 HAX1 MLLT1 PPAT PEX5 ANTKMT SRM BCAS2 SPECC1 TRAPPC1 PSMD5 AHSA1 RGN CCT8 MTFP1 CDIPT POLDIP2 ADK MRPL41 BMP2K MYCBP PCYOX1L RTEL1 EXOC4 RSL1D1 SNTB2 CANX NDUFS7 TOP2A TSLIG3A DDX50 MRPS17 PGRMC1 TMEM177 CAD KRT5 SAMD11 YARS1 AURKB ECHDC1 BCKDK ARMC6 MRPS35 RAF1 COX14 FEN1 AZGP1 MCM5 SUCLG2 SEC61B CAPN2 CUL1 MKRN2 PAH OSBPL8 OGN KLHL13 MTA2 TELO2 PTGES2 B4GALT1 IGF2BP2 EEF1A1 EIF4E2 SPATA2 WTAP TBCD PDE7A PRMT1 SRSF11 ATP5PO CNN3 RPS18 RPS14 DYNLRB1 SMU1 SAFB WASF2 RTKN COMMD2 LSM2 PKP2 WDR1 CLGN UBE3C TRMT10C PJA1 TMED1 MAD2L2 SV2A PHB1 DNAJC3 RICTOR P4HA2 HNRNPU SMPD4 COPA PRKD2 CASP14 PSMC3 YTHDC2 RRBP1 SNRPD1 SRP14 METTL15 PDCD2 DEGS1 PPP6R1 CCDC59 GPR180 RPL28 SRCIN1 DIABLO PFDN5 AK2 KIAA1671 SRRT RBM17 PRDX4 TFIP11 SNRPC SNRPD2 SIRT3 ACADSB TUBA1C NDUFAF4 LARP1 TSR1 BBLN PSMB7 AP2M1 GMPS IKBKB U2SURP BCLAF1 PELO ATP6V1E1 UBR4 GTF3C5 FARSA NEIL3 MRPL24 UBR5 IFIT5 TTI1 GNE CAPN1 NOP14 ESYT2 FLOT2 SHMT1 SUGT1 ARMCX3 HGD PIP5K1A PPP2R1A AARS2 COMMD6 HDAC6 FAM162A NME7 ANAPC10 CCDC86 KLHL26 IKBKG EXOC3 SPAG9 ENAH AUP1 G3BP1 PSEN1 POLR1C NIT2 FSCN1 SURF4 EIF3M TNRC6A GTF2F2 KHDRBS1 PIGU RDH13 STRAP TCP1 NCKAP1 SMC3 LANCL2 EMD UFL1 SEC61A1 INTS7 HNRNPA0 SLC25A4 SIRT2 CEP55 LMF2 GSTK1 PMPCA SORT1 SSR3 PPM1B ASF1A PDK1 PLAA ALDH16A1 PRDX6 VPS29 PPM1L RBM12 MAP4 PSMA7 ORMDL3 NR2F2 RCOR1 TEX10 POLR3B AFG2A SRRM1 GNL3L MED6 NOP56 RPS27L PRKAR2A RPL14 DCAF8L2 METTL3 CTU2 CSTF3 NUP35 RAB3IL1 PHB2 ARL8B CAPRIN1 SNX4 SH3GL1 PLK1 MICAL3 NDUFAF3 LYPLAL1 ALDOC ADH5 NUP93 PRIM2 SAR1A ACADM RBMS1 RIC8A VTN PABPN1 SAAL1 CMTM6 NUDT11 FANCD2 CALU RPL24 ARHGEF2 SUPT7L SUCLA2 ELAVL1 HK2 OS9 MAGOH LARS2 RPL10A DHX9 GTF3C1 SFXN2 NARS1 ACTR1B KCTD5 P4HB SNRPF RELCH KRT77 TM9SF2 CFTR RPL11 ZBTB33 RADIL NAT10 DUSP11 CORO1C PSMD2 SPNS1 ARF6 MRPS2 TUBGCP6 FOXG1 CTTN MARK3 DCXR KRT27 GALK1 RPLP0 SNX6 YWHAE KPNA3 RSRC1 ALDH1B1 SNX27 NSMCE4A RNH1 SSB MLF2 RFC5 GAK SHMT2 HNRNPA1 ANAPC7 DNAJA1 HSDL1 VPS51 GCLM WDR74 APPBP2 INPPL1 MRTO4 CNOT7 GNAS TYMS ZCCHC8 CDK17 SATB2 LAMTOR2 KDELR1 TAF12 TRAPPC5 DCAF7 TAF9B TMPPE MTHFD1 CRTC2 MED21 TMOD3 ALDH9A1 RHBDD1 TGFBI PKP1 TRMT1L TARS1 CPSF3 DIAPH1 ARG1 GDAP1 REEP4 MRPL28 PSMD1 TMED9 SAP18 FBXO3 STK3 ACBD3 MRPL43 TCF12 HSPA6 LSM7 SLC25A13 UNC45A CLTB TLN1 BUB1B CDC23 CDK12 GET1 CDKN2A APMAP XPO7 SCAND1 SLC6A15 PKN3 NRAS PGK2 RBM3 NAA10 IQGAP3 VPS53 DNA2 RO60 SCOC FBXO31 ATP5MJ GPATCH4 B3GAT3 VPS52 TTF2 ANXA2 TRAPPC2L GNL3 ZC3H3 LRBA FKBP8 F2 CDC6 ACAP2 UQCRC2 TMEM9 RNF126 COPZ1 CDK2 GRSF1 CMPK1 POP5 SEC24A SNRPA PREB ATAD3B ENO1 NVL ABHD14B UBE2M ZCCHC10 MYO1C TIMM17B ATP1A1 ANP32E PSMD12 UBXN1 BANF1 LAGE3 CRTC3 ESYT1 TUBB4A NCAPH CHLSN TRMU MRPL44 ACAD9 CLPB RBFA RPL23A SND1 AP3S2 HM13 AMD1 PJA2 PPP2R2A PRKDC GTPBP8 MKLN1 COL6A1 YTHDF3 NDUFA10 RPS10 RNF41 ATP5MC1 PAICS RABL3 MASP1 OSGEP CD2AP IDH2 EIF3B NUP188 KEAP1 GPHN FADS2 HSPA12A PABPC1 NMT2 GORASP2 SACK1D RPL22 GHDC ZWILCH RPL8 CSTF1 IPO7 POLE4 NOSIP STIP1 DLD ARHGAP17 TRUB2 SKIC3 NUP205 COX16 LMAN2 DHX30 EEF1D GSTM3 PLOD1 THOC1 DHX57 FLAD1 CHERP HNRNPD IMPDH2 COMMD4 RPL32 MT-CO2 HOXC9 GCDH ARF4 DOCK7 CAT IRS4 XRN2 DCLK1 MRPL18 PPP3R1 YWHAH MATR3 MRPS14 NSUN2 PSME2 MDH2 ACTR10 RPA1 EXOC2 C8orf33 NDUFB6 HS2ST1 CSE1L PMPCB KRT6A WDR81 XRCC5 CIRBP CYB5D2 GMPPA POLRMT MRPS15 SEC23IP SIRAL1 PHLDB2 DDB1 RANBP1 HNRNPC LTF RECQL4 POP4 ETV3 SUPT16H IARS2 IGF2BP3 RPL26 ITCH DHX36 PSMB6 TGM2 CST4 SRSF4 VBP1 LTA4H DTNB TXN SF3B1 SNRPA1 TMEM33 DNM1L CIRSR ATP6V1A ATRAID RPL13A ATL2 EXOC6B FLII RRAS2 CHD9 DDX1 DRG1 PFDN6 XRCC1 HYOU1 KPNA1 TRAM1 PARP2 XRCC6 SPTLC2 PSMB1 MED14 SMC1A NID1 PTPMT1 RPS15A PDHA1 UBE2E2 NOLC1 MED17 MIB2 MRPS18B LTV1 SIGMAR1 SFXN3 IQGAP1 PTBP1 PRDX5 IPO5 NCLN BRAT1 NOM1 LGMN GSTP1 KRT18 USP39 KPNA2 WDR11 RPL27A ANP32B RPL30 SERPINB3 SLC25A24 AGPAT3 ELOVL5 ORC4 RAB14 MRPS9 POLR1A PRKAG2 SRPRB H2AC20 LARS1 BHMT2 CSNK2A2 PFAS SORD MORF4L2 DERL2 CPSF6 DERL1 MARCKS TMEM97 ARL6IP5 TBC1D4 MAP2K2 TK1 SCAMP4 HSPA4 PKM C9 RPL7A ZNG1B TMED4 DHRS4 OPA1 DNAJB1 MCM3 LIG3 CUL3 NCAPH2 HMOX1 DSC3 SCFD1 MTO1 MLH1 UXS1 MRPS31 DDX3X FBLL1 FUNDC2 PDLIM7 RHEB DFFA LBR KAZN LTAP1 SLC26A6 CDC27 NDUFB3 MED1 GPATCH8 PNP KRT14 TMED2 GPATCH2 ALDH1L2 SNRPD3 ALOX12B EMC1 PPP2CB TRIP12 NHERF2 NCBP2 RABL2B NOC4L APOB NDUFA9 ASS1 PARD3 SLC25A17 ADSL SIK3 HNRNPH2 PPP3CB RAD51B ATP5F1B RBM25 PTPN1 UQCRQ SDF4 TCEAL4 MAP1S KTN1 PIP UMPS ATP6V1B2 DECR2 ATP5F1E PPIB U2AF2 TUBB1 RPL10 WHR1 NUBP2 CTPS1 FHL2 PCDHAC2 NEK7 SNAPIN MCMBP TPRKB CHD1L CASP3 MAD2L1 SPATA31H1 KLC1 SMARCC1 EIF4G2 TAMM41 OTUD7B EEF1E1 QPCTL CSTF2 LMNA MRPS26 GEMIN6 NAP1L1 PSENEN CTSZ MAGT1 SNRPE PPP1R7 TRAFD1 DCAF12 PARVB BLVRA ALYREF PPP1R13L FLNC RRP12 STXBP3 UBAP2L HSP90B1 PFKP TCEAL8 MAP1B UBE2G2 CAMLG FHIP2A ME2 PRR5 CIAO2B VPS28 RBM4 MSH6 NAT1 HELZ TNIK MAP7D3 ACTL6A AMZ2 PSMD10 ETFA TMPO H2BC18 VPS33B NCAPG PSMA1 FIP1L1 PGM2 APOD KRT4 PLTP CACYBP PSMC6 INTS4 FAM120B ABCE1 ACOT8 RPS3 RPL34 KHDRBS3 TRMT112 GGA1 COG1 UTP25 EML4 NDUFS2 PRPF6 AP2B1 TPM3 YBX1 SCD NEDD4L SARNP PFDN2 MAP3K3 EZR CLASP1 GIGYF2 HLTF MARS2 NDUFS3 NDUFS8 PSMC1 PC EIF3C RAB5C MON2 YPEL5 HAUS5 EIF3F PSMD4 TIAL1 EIF3G PDE12 NAT14 CDK5 CNOT8 VPS37C RPTOR ITPA PDS5A ABCF2 RPL6 MED12 RBBP7 RPS28 LYZ TMEM43 NOMO2 FUT8 SMAD2 CERS6 SMARCA5 ARFGEF2 ATP5MG MIPEP GPN1 ATP5ME PCMTD1 CASC3 RPL4 S100A14 MRPL11 ACAT1 ARID3B CSRP2 VASP CDK4 DHX15 ATR KRT80 XXYLT1 RINT1 ZG16B OPA3 HDAC2 APEX1 RPL36 ACLY LMNB1 TIMM23 FASTKD5 MAPK9 STATH HSPD1 COPG1 TGM3 NFXL1 RRM2 CLIC4 PALD1 TAGLN2 MCCC1 BAG4 RSRC2 DBT SART3 RNMT KRT84 C5 HSDL2 EIF3A ACAA1 CPNE1 PRDX1 EXOSC5 KHSRP MRPS22 IRAK1 PLS3 SLFN5 STK24 C1RL C15orf61 RASAL2 RANBP2 IMMT GNPAT PRDX2 POLR2E PISD GPI TSG101 PEF1 PNPLA8 LCLAT1 KRT3 ABCB11 KIF5B OGT SLC1A5 ELP3 DNAJB6 CBY1 AP1M1 CTSD PPP1CB RIF1 PRRC2A TRIM32 RAB1A FECH ATP6V1F WDR62 PPP2CA TES DDX21 MCU CLP1 RPS8 SEC62 EIF4E DHRS7B RPS7 PARP1 PDCD6 ENO3 EMC4 RBM39 NAA35 RNF20 CLPX SPTLC1 TKT EEF2 PSMG3 RPAP3 NDUFA12 HSD17B12 TIMM44 PLOD3 MTMR1 PPP6R3 DNAJC19 ARPC3 TRIM68 HEATR1 YAP1 AFG2B ADI1 TJP1 FARSB ZNF768 ARHGEF11 DCTN2 RALY LAMTOR4 SERPIND1 LSM14A UBA52 MOV10 NOP9 EEF1G SEC22B FAF2 SCAMP2 TGM1 EXO1 ZNF622 WWC3 DNAJB2 ADAMTS13 SNRNP27 RPS6KA5 GPATCH1 ABCC3 TAB1 TUBGCP4 PI4KA NUP107 EIF2B2 LRRC14 GNL2 HSPBP1 DARS2 POLD1 AGAP3 IQCB1 IPO4 RNF121 POLR2B FYCO1 HELLS POLE MIF TMEM18 GGCT UBE2S ALG2 KIF1C ATP5F1A RRS1 EHD3 DYNC1LI2 CTNND1 CLINT1 MTG1 RPS24 TRA2B EFTUD2 TSPYL1 SON PTPN14 ACTR3 PPP6C FAHD1 GAPDH AQR TARDBP PFN2 COPE ERGIC1 TRIM28 G3BP2 HNRNPK CARM1 MRPL13 EWSR1 PRPF31 FUS FUBP3 RAB10 PES1 GRWD1 RCC2 SET DNAJC12 MRPS34 MID1 TRAPPC3 NAMPT POLD3 USP54 CCDC47 FN1 TUT4 ZWINT MRPS27 RPL35A SNRNP200 COPB1 ATP2C1 USP7 PIK3R4 HSPH1 C11orf68 CPSF1 TMEM209 MYBBP1A

Column: mbc-33-ar62-s004.xlsx-Sheet1-prot
Caption: Click here for additional data file
Genes (81): RRBP1 PPIL2 SPTBN1 SSR4 OCIAD1 FBXO31 PSMA5 CAPZA1 SEC16A SEC61A1 RPL18A HAX1 PSMA7 TP53 ACTR2 RPL27 SRP54 PSMC3 DERL1 EXOC4 ARCN1 RPS8 EIF3I ARPC3 DNAJB2 GEMIN5 VCP HUWE1 RAB14 ATP6V1A SCAMP2 STOM RPL7A MDN1 ANXA7 RPL3 RPL11 SNAP23 CCDC47 UBR5 HSPBP1 PSMC4 ACTN4 BAG2 LIMA1 EMD KRT18 FLOT2 EEF1G MYO6 PM20D2 UBXN1 UBR4 PDIA3 ZNF706 PSMD7 PARK7 PPIB FLOT1 RAB18 RPLP0 PSME3 MRPS34 CANX EIF3M STX18 DNAJB12 RLIM EEF1A1 AUP1 PSMA1 RAB5C PRDX4 TMEM33 ARPC4 TMEM115 CALU RPS4X RPL9 RPL27A NHERF2

Column: mbc-33-ar62-s003.xlsx-Sheet1-Gene_Symbol
Caption: Click here for additional data file
Genes (639): PPP1CC PLCG1 ALDH7A1 PGM1 DLAT CHCHD1 MFGE8 FAM120B CEP170 SNRPB PACSIN3 NUDT16L1 LRRC40 PAH MARCKS LMNB2 HSPA2 HNRNPH2 GRWD1 SLC25A3 LUC7L2 ACTBL2 IGLL5 DSG2 TWF1 LRPPRC ARHGEF12 MED17 SLC25A6 YTHDF3 CHPF2 ILK PHB1 TRIM28 OSTM1 PPM1F RAE1 SIGMAR1 PPP1CA AMMECR1L SMARCC2 MARK1 TMED9 MYH10 ARPC4 MRPL54 BYSL XPO1 MICOS13 EPB41L3 HDDC2 PAM16 MYO5A PSME3 COL10A1 NDUFA9 ANXA7 SORT1 TECR THTPA CTBP1 RPL18A S100A9 TP53 MYO18A PABPC1 CTNNB1 SART1 RPL11 ATP5MG ACTN4 SERBP1 FAM133B BAG2 DBT GGCX HAUS8 SRP54 INPPL1 U2AF2 LUC7L3 ATP5PB FAM162A ARL6IP1 DHRS4 FKBP8 TMOD3 KRT27 PDLIM7 ATP5F1C NOP56 STOM RPA1 PM20D2 MRPL37 CPSF2 ARPC5L PRRC1 NUP107 INTS6 FOXK1 DAAM1 CNN3 TIMM23 MYO1C G3BP2 FBLN1 CCDC88A MATR3 CDC27 RPS4X FIP1L1 ACIN1 PPP3CA MYH11 DERL1 HPRT1 AASS DAZAP1 SRSF3 NHERF2 KLHL26 WASF2 HMGCS1 SVIL MID1 RPLP0 MYCBP2 RNF20 PPP2CB ATP6V1A MSN CRBN GIGYF2 IARS1 ITCH YAP1 CFL1 PTCD3 DNAJB2 PUF60 ATP5F1A OTUB1 PPP1R13L ZNF207 YTHDF2 GNB1 RPL29 TUBA1C DDX3X SPECC1L MTFR1 RAB14 IKBKG RAD51D SPTBN1 MRPS11 ARL2 CD2AP RCC1 PIP5K1A GALNT2 RGN ARL6IP4 FN1 ALOX12B SEC23B IPO4 CDC42BPA MRPS24 DNAJB12 LMNB1 SRRM2 RAB5C RRAS2 MYL6 MYO1E ISYNA1 GEMIN5 TUBB4B DDX1 GAPDH PES1 MYO1D F10 FBXO31 GNG12 MTREX PALLD EEF1G MLLT1 ADSL ACTN1 PSMD8 GAR1 UACA PCBP1 WARS1 TAF10 VDAC2 TMEM33 APOE GPHN ACAD9 CHEK1 EIF3I GRB2 HNRNPH1 ARCN1 HUWE1 TPM1 DSTN FLNC THOC3 TNRC6B ZC3H14 PDCD2L PPP1R12A TPM3 PPIB ATP6V0A2 EIF3M IQCB1 HNRNPUL1 MRPL44 NUP153 AUP1 NEFL MRPL53 PPP2R2C LGMN LUC7L AMOT DPYSL3 NUFIP2 MMAB PGD PSMC3 GSTM3 TTC27 SATB2 MYO5B ACTR2 ACSL3 BCKDHA NAP1L1 EFTUD2 XRCC1 EIF3C NDUFB1 GAA EMC6 CBY1 EXOC7 RALB SON RNF7 ACTB THBS1 ALYREF SPECC1 LEMD2 TFIP11 SSR4 CSE1L PRPF6 NDUFAF3 DCAF5 TUBA4A BHMT2 RCC2 TAF9 DAP3 RFC2 CSDE1 ANXA1 PPP2R2A TMPO GTF3C1 ACBD3 MORC2 ANTKMT LMO7 ECD PRKDC CUL5 MAP3K3 ATP2A2 RCN1 IRS4 SUPT7L MTCH1 PDE7A IQSEC3 EEF1A1 PDIA3 BUB3 PRRC2A RTKN C6orf47 S100A8 MMS19 OAT TAB1 BAG4 CCDC50 PPP2R2D TMOD2 CAND2 CTU1 CCDC172 ACOT9 TPP1 RAVER1 UBE2J1 DERL2 TCF7 LCAT TPM4 FTSJ1 NBEAL2 TIAL1 LRRC47 BPGM PSMC4 RDH13 CPSF6 PSMD12 NPM1 DNAJC12 CUL2 ZC3HAV1L POP4 TP53BP1 PSMD7 BCL7A CTPS2 GNB2 TXN NUP210 EIF4E HMMR DPM1 ENO2 SRSF6 LSM14A KRT3 SNW1 RAI14 ATAD3A IDH2 L3HYPDH DBN1 BBLN PARK7 SPAG9 RP9 PLOD2 XPNPEP3 GNAI2 NUDT1 PSMA7 LRRFIP2 HAX1 RLIM WDR12 CANX CCDC47 TTI1 HNRNPF CDKN2C USP7 KPNB1 RBM39 ATP2B4 MRPL12 SPATA31H1 SCAND1 LONP1 FLII KRT18 PSMA1 PRDX4 ORC4 PAG1 LRRC14 ANP32E SRRM1 RANBP1 PARD3 GMPPA CARM1 UBE2E2 MRPS34 CDK9 MYO6 TUBGCP4 CKAP5 RPL27A VDAC3 NDUFV2 TES EFHD1 ACP1 GNA11 PXDN DOCK7 PDCL3 GRSF1 INPP5K RNH1 ARPC1A PRDX6 IMP4 PAWR HTRA2 SEC61A1 RPL9 IPO9 XRN1 TM9SF2 MRPL4 F5 APOA1 RP2 HMOX1 NIPBL MAT1A PRPS1 GSPT1 PPIL2 STX18 TOP2A FSCN1 KHSRP SAAL1 RPL27 LARP4B CTSZ ASPH UBR4 SRSF7 CS UBE2C IRF2BPL BIRC2 SARNP RALY PSMD10 NUP160 STOML2 PPP2CA FTH1 RPS8 GPD1L C3 OSGEPL1 MYH14 ARF1 DNAJA3 PIK3R1 ACTR3B SF3B2 HSD17B4 NUDT11 MYL9 RRBP1 APOB GPC4 ESYT2 CSRP2 PFDN2 CLASP1 UBL5 OCIAD1 NCAPD2 PCBP2 PPM1G AKAP8 IPO8 RPL10 PLCG2 GSN F13A1 TSPYL1 LSM4 TRADD ATP5MF MAGOH HNRNPA3 NONO RPL3 VTN HSPBP1 SEC16A EIF3CL GHDC MRPL23 PAXIP1 ESYT1 RAB5B TF CAPZA2 RSPRY1 PNMA2 PRDX1 RBBP6 ILF2 SRGAP2C PDCD6 S100PBP YES1 POLD1 CORO1A MRPL11 RBM22 TAF6L GSR NCOA3 DEK SLC25A17 ZW10 TPD52L2 DHRS2 UNC50 TPM2 PRPF8 PSMA5 SNRPC PPP1CB VCP USP54 SRSF9 DPYSL2 THRAP3 FLOT1 GLO1 AAMP SNX2 FLOT2 CD2BP2 MYH9 GSDMA MAN1A1 TUBB6 TMEM115 ALDH1L1 FUBP3 CUL3 SFPQ GANAB ITIH2 LTF PPP2R1A TAGLN2 DUSP9 NDUFB6 UBTF CRTC3 EMC4 KCTD5 RHOG POLR2E CLINT1 PRDX3 PGRMC1 PRMT1 GNAS YIPF5 CAPZA1 SYNCRIP PTCD1 KIF5B ADI1 EXOC4 LAMTOR1 RAB18 YEATS4 SREK1IP1 TCF12 MYO1B HNRNPA0 KPNA2 NUDT21 XRCC5 SNAP23 CTTN PHF10 YWHAB MYL6B DIMT1 HNRNPA1 CAPZB BTAF1 NKAP OSGEP SCAMP2 SLX9 CALU TUBB1 UBR5 GADD45GIP1 MPRIP ARPC2 HEATR1 CFTR CALML3 DLD APMAP ATP1A2 LIMA1 IPO7 UBE2L3 CERS6 CACYBP ARPC3 MDN1 SRSF5 DDX20 CNBP NAT1 SUN2 NUP54 AKR1B15 MAPK1 ZNF706 EMD PYGB TAF5L HOMEZ G6PD PRPSAP2 PKLR CAT CDK17 CPNE1 EXO1 RPL7A UBXN1

Column: mbc-33-ar62-s005.xlsx-Translation-prot
Caption: Click here for additional data file
Genes (18): RPL11 EEF1G RPL7A RPL27A RPL18A RPL9 EIF3M RRBP1 ZNF706 GEMIN5 RPLP0 RPL27 RPS4X MRPS34 EIF3I RPS8 EEF1A1 RPL3

Column: mbc-33-ar62-s005.xlsx-Folding-prot
Caption: Click here for additional data file
Genes (10): HSPBP1 PDIA3 DNAJB2 DNAJB12 CALU PPIB MDN1 PRDX4 CANX BAG2

Column: mbc-33-ar62-s005.xlsx-Proteasomal_Degradation-prot
Caption: Click here for additional data file
Genes (13): PSMC3 UBXN1 FBXO31 PSME3 DERL1 PSMA7 HUWE1 AUP1 PSMD7 PSMA1 PSMA5 VCP PSMC4

Column: mbc-33-ar62-s005.xlsx-Autophagy-prot
Caption: Click here for additional data file
Genes (5): TP53 UBR4 ATP6V1A ANXA7 PARK7

Column: mbc-33-ar62-s005.xlsx-Trafficking-prot
Caption: Click here for additional data file
Genes (15): TMEM115 SCAMP2 ACTN4 CAPZA1 ACTR2 RAB5C SEC16A SPTBN1 FLOT1 ARCN1 SNAP23 RAB14 STOM EXOC4 STX18
